Paper: PMC4139193
Gene lists read by software from the paper's tables and supplementary files (Rummagene). Names were converted to human gene symbols, whatever the organism studied; row order is not kept.

Column: mmc3.xlsx-Sheet1-Unnamed_1
Caption: Supplemental Table 1: List of proteins identified as interactors of NS5A with a SAINT-score >9. References for the top ranking proteins that have been described by previous studies are given as PubMed ID
Genes (84): ATAD3A, ATP5F1D, BASP1, BCAP31, BIN1, CALR, CDKAL1, CFL1, CKB, CNPY2, EGLN1, ELAVL1, ENO1, EWSR1, FKBP8, FOXK1, FUS, HACD3, HNRNPA2B1, HNRNPAB, HNRNPH3, HSPA4, HSPA4L, HSPD1, HSPE1, HSPH1, IFIT5, LATS1, LDHB, MAGED2, MARCKS, MDH2, MOB1B, NAP1L1, NAP1L4, NEDD8, NUDC, PARK7, PDCD5, PGRMC2, PHGDH, PKM, PPIA, PRDX1, PRDX2, PRDX3, PRDX5, PRKDC, PSAP, PTMA, RAB7A, RACK1, RAN, RHOA, RHOB, RUVBL2, SERBP1, SET, SLC25A1, SMYD3, SNRPE, SOD1, SPTLC2, SSB, ST13, STMN1, TAGLN2, TBCA, TIMM50, TPD52L2, TPI1, TUBB4B, USP19, VAPA, VAPB, VCP, VDAC1, VDAC2, VDAC3, VIM, WDR6, YWHAB, YWHAE, YWHAZ
